Gene lists read by software from the paper's tables and supplementary files (Rummagene). Names were converted to human gene symbols, whatever the organism studied; row order is not kept.

Genes (5): CUBN, NDST3, GLDC, CFAP61, UHRF2
Column: animals-12-03353.nxml--Genes
Caption: population and identified five genes. UHRF2, GLDC, NDST3, CFAP61, and CUBN genes were discovered (**Table 4**)  Estimated chromosomes and genes under selection using FST [84]UHRF2GLDCNDST3CFAP61CUBN

Paper: PMC9735466
